Paper: PMC9365377
Source: Rummagene, which extracts columns of genes from supplementary tables. Genes are given as human symbols even where the study used another organism, and not in the table's order.

Column: ccr-21-3872_table_s3_suppts3.docx-0-Gene_symbol
Caption: Click here for additional data file
Genes (5): CCND1, KRAS, HRAS, CDKN2A, CDK4
